Paper: PMC11062615
Gene lists read by software from the paper's tables and supplementary files (Rummagene). Names were converted to human gene symbols, whatever the organism studied; row order is not kept.

Column: cir-149-1435-s001.pdf-0-Primary_antibody
Genes (12): CDH5, COL1A1, COL3A1, HAND1, ISL1, MMP2, MMP9, NFATC1, NKX2-5, PECAM1, POU5F1, TBXT
